Paper: PMC8967150
Source: Rummagene, which extracts columns of genes from supplementary tables. Genes are given as human symbols even where the study used another organism, and not in the table's order.

Column: fgene-13-823517.nxml--GeneSymbol
Caption: that all 10 circRNAs could potentially bind to at least five miRNA response elements (**Table 2**)  Annotation for differentially expressed circRNA/miRNA interactionRNF19BEPSTI1MFSD2AFAM126ANFKB1SOD2PTP4A2FAM208ATEX2YTHDF2
Genes (10): EPSTI1, HYCC1, MFSD2A, NFKB1, PTP4A2, RNF19B, SOD2, TASOR, TEX2, YTHDF2
